Paper: PMC9528698 (part 32 of 51)
Source: Rummagene, which extracts columns of genes from supplementary tables. Genes are given as human symbols even where the study used another organism, and not in the table's order.

Column: NIHMS1835045-supplement-Supp_table_29.xlsx-Sheet1-EC1_0_gene_symbol
Caption: seven previously described cell states (4) (EC1, 2, 5-8 and Mesothelial) (Figs. 3D, S19-21, **Table S29**)
Genes (97): ABLIM3, ACTA1, ACTC1, ACTN2, ADGRF5, ANKRD1, ANKRD2, APOD, AQP1, AUTS2, B2M, BTNL9, CA4, CCDC85A, CD300LG, CD36, CDH2, CDKN1C, CFD, CKM, CLIC5, COX6A2, CRYAB, CSRP3, CTNNBIP1, CYP4B1, CYP4Z1, DES, DTNA, EEF1A2, EGFL7, ENG, EPB41L2, ESYT2, F8, FABP3, FGF12, FHL2, FLT1, FMO2, FOXN3, GALNT18, HSPB3, ID1, ITGA1, ITGA6, KANK3, KCNB1, KIAA1217, LAMA2, LDB3, LNX1, LPL, MB, MCF2L, MGLL, MT-CO1, MT-CO2, MT-CO3, MYBPC3, MYH7, MYL2, MYL3, MYOZ2, NAV1, NCALD, NEURL1B, NHERF2, NRP1, PEAK1, PITPNM2, PLN, PPFIBP1, PTPRM, RAPGEF1, RASAL2, RGCC, RYR2, S100A1, SEC14L1, SLC25A4, SMPX, SORBS1, SPARCL1, STXBP6, SYNE1, TBCD, TCAP, TCF15, TECRL, TNNC1, TNNI3, TNNT2, TNNT3, TPM1, TTN, VWF

Column: NIHMS1835045-supplement-Supp_table_29.xlsx-Sheet1-EC2_0_gene_symbol
Caption: seven previously described cell states (4) (EC1, 2, 5-8 and Mesothelial) (Figs. 3D, S19-21, **Table S29**)
Genes (95): ABLIM1, ABLIM3, ADAMTS9, ADGRF5, AFAP1L1, AFDN, ANKS1A, ANO2, ANXA3, AQP1, ARHGAP29, ARHGEF7, AUTS2, BTNL9, C1orf21, CA4, CCDC85A, CCNY, CD36, CDH13, CDKN1C, CLDN5, CLIC5, CMTM8, COL4A2, CREB5, CTNNBIP1, DACH1, DENND2A, DGKH, DTNA, DYNC2I1, EPB41L2, ESYT2, EXT1, F8, FABP4, FABP5, FLT1, FOXN3, GALNT18, GRB10, HECW2, HIPK2, ITGA1, ITGA6, KALRN, KANK3, KCNB1, KIAA1217, KLHL5, LAMB1, LNX1, LPL, MCC, MCF2L, MGLL, NAV1, NCALD, NEDD9, NEURL1B, NOTCH4, NRP1, OSBPL1A, PAPSS2, PEAK1, PHACTR2, PLEKHG1, PPARG, PPFIBP1, PRAG1, PRKCE, PTPRM, RAPGEF1, RAPGEF5, RASAL2, RGCC, SEC14L1, SH2D3C, SLC9C1, SORBS1, SPAAR, SPARCL1, SPRED2, SYN3, TBCD, TCF4, TCIM, TIMP3, TNNT3, UACA, VWF, WARS1, WNK1, YES1

Column: NIHMS1835045-supplement-Supp_table_29.xlsx-Sheet1-EC5_0_gene_symbol
Caption: seven previously described cell states (4) (EC1, 2, 5-8 and Mesothelial) (Figs. 3D, S19-21, **Table S29**)
Genes (95): A2M, ABCB1, ACACB, ADAMTS6, ADIPOR2, AKAP13, ALPL, AMD1, AOPEP, ARHGAP26, ARL15, ARMH4, ATP13A3, ATP1A1, ATP8A1, ATP8B1, BTNL9, CD58, CDK14, CDK19, CDR2, CLMN, CNKSR3, CPAMD8, CTBP2, CTTNBP2NL, CYTH3, DACH1, DIAPH2, DOCK9, EFNB2, ENTPD1, EPAS1, ERC1, EXOC6B, FBXL7, FGD4, FLNB, FRYL, FUT8, HDGFL3, HES4, HEY1, HSD17B12, ID1, ITSN2, LPCAT2, LTBP1, LTBP4, MAML2, MAP4, MAST4, MECOM, MERTK, MRTFB, NEBL, NTRK2, PCSK5, PDE4D, PDZD2, PIK3C2B, PLCB1, PLCB4, PLCG2, PLD1, PRDM16, PREX1, PRKX, PTPRB, PTPRG, RABGAP1, RFTN1, RNF144B, RUNDC3B, SEMA3G, SH3PXD2B, SIDT1, SIPA1L2, SMAD6, SORBS2, SOX6, SRGN, SYNE2, SYNJ2, TANC1, TBC1D1, THSD7A, TLN2, TM6SF1, TMTC1, TRIM2, UNC5B, UTRN, VEGFA, VEGFC

Column: NIHMS1835045-supplement-Supp_table_29.xlsx-Sheet1-EC6_0_gene_symbol
Caption: seven previously described cell states (4) (EC1, 2, 5-8 and Mesothelial) (Figs. 3D, S19-21, **Table S29**)
Genes (93): ABCB1, ABCC4, ACACB, ACKR1, ACTN1, APBB2, ARHGEF3, BMPR2, BNC2, CACHD1, CACNA1C, CALCRL, CD109, CD74, CHN1, CMIP, COL8A1, DAAM1, DIPK2B, DNM3, DOCK4, ELK3, ENTPD1, EPB41L3, ETS2, ETV6, FLI1, FOXP1, FRMD4B, FRY, GSE1, HEG1, HIPK3, HYAL2, IGFBP4, IL1R1, IL6ST, ITPR1, KALRN, KCNIP4, KIF13A, LDB2, LRRFIP1, LYST, MCTP1, MGAT4A, MLLT3, MYRIP, NALF1, NAV3, NDRG1, NOSTRIN, NUAK1, OSMR, PBX1, PDE7B, PECAM1, PGM5, PIK3C2A, PKP4, PLCB4, PPP2R5A, PREX2, PRSS23, PTPN5, PTPRB, PTPRG, RALGAPA2, RAMP3, RAPGEF4, RAPH1, RASAL2, RGS6, RORA, SH3RF3, SLCO2A1, SNTG2, ST6GAL1, STOX2, TBCD, TGFBR2, TGFBR3, TGM2, TMTC2, TPD52L1, TPO, TSHZ2, UBE2E2, ZBTB7C, ZFPM2, ZNF385D, ZNF423, ZNF521

Column: NIHMS1835045-supplement-Supp_table_29.xlsx-Sheet1-EC7_0_gene_symbol
Caption: seven previously described cell states (4) (EC1, 2, 5-8 and Mesothelial) (Figs. 3D, S19-21, **Table S29**)
Genes (91): ACTN1, ADAMTSL1, ADGRG6, ARHGAP26, ASAP2, ATP10A, BCO2, BMP6, BMX, BNC2, CACNA2D1, CARMIL1, CCSER1, CDH11, CEMIP2, CFH, CGNL1, CHSY1, COL8A1, CRIM1, DAPK1, DENND1A, DLC1, EBF1, FHIT, FKBP5, FOXP1, FRMD4B, GATA4, GATA6, GMDS, GNA14, HIBCH, IL1R1, IL6ST, IMMP2L, ITGA10, ITSN1, KANK1, KCNT2, LDB2, LEPR, MEIS2, MICAL2, MKLN1, MTUS2, MYRIP, NAALADL2, NFIA, NOSTRIN, NPR3, NRG1, NRG3, PBX1, PCDH15, PCDH7, PDE3A, PDE7B, PDK4, PDLIM3, PELI2, PKHD1L1, PLA2G5, PLCXD3, PLXNA4, POSTN, PPM1H, PRKG1, PWWP3B, RALGAPA2, RAPH1, RBMS3, SAT1, SCMH1, SETBP1, SH3RF1, SLC38A2, SMG6, SMOC1, SNED1, SNTB2, ST3GAL1, ST6GAL1, TFPI, TGM2, TLE1, TMEM108, TMEM132C, TMOD1, VCAN, WWTR1

Column: NIHMS1835045-supplement-Supp_table_29.xlsx-Sheet1-EC8_0_gene_symbol
Caption: seven previously described cell states (4) (EC1, 2, 5-8 and Mesothelial) (Figs. 3D, S19-21, **Table S29**)
Genes (92): ABI3BP, AKAP12, BMP2K, CATSPERB, CCL21, CERS6, CHST15, CNKSR3, CNTNAP3B, COLEC12, DLGAP2, DOCK5, DOCK8, DST, EFNA5, EPS15, FLRT2, FLT4, FOXP1, FRMD4B, FRMD6, GAS7, GLIS3, GPM6A, GRAPL, IGFBP7, IL7, KALRN, LAMA4, LRRC1, LRRFIP1, MAGI1, MAML2, MAN1A1, MMRN1, MPP7, MRC1, MSRB3, NFAT5, NHSL1, NPAS3, NR2F1, NR2F2, NRG3, NRP2, NTN1, NXN, PARD3B, PARD6G, PCSK6, PDE1A, PDE7B, PGM5, PIEZO2, PKHD1L1, PLCE1, PLD1, PLSCR4, PPFIBP1, PRKAG2, PRKG1, PROX1, PTPN14, PTPRE, RALGAPA2, RASGRP3, RELN, RHOJ, RORA, SEMA3A, SEMA3D, SLC22A23, SLC38A2, SLC9A9, SMAD1, STK32B, STON2, STOX2, TANC2, TBX1, TFPI, TGFBR2, TGFBR3, TRMT9B, TSHZ2, TSPAN5, UBE2E2, VAV3, VIM, ZDHHC14, ZFPM2, ZNF521

Column: NIHMS1835045-supplement-Supp_table_29.xlsx-Sheet1-Meso_gene_symbol
Caption: seven previously described cell states (4) (EC1, 2, 5-8 and Mesothelial) (Figs. 3D, S19-21, **Table S29**)
Genes (91): ABCA8, ADAMTS3, ADGRD1, AHI1, ARHGAP32, ARHGAP44, ARID5B, BICC1, BICDL1, BNC2, C3, CACNA2D3, CACNB2, CARMIL1, CCDC80, CELF2, CFH, COL8A1, CUX1, DAPK1, DLGAP2, ECHDC2, EFNA5, ENOX1, ERBB4, EZR, FAM107B, FHIT, FIGN, FLRT2, FOS, FOSL2, FRAS1, GFPT2, GRIP1, ITLN1, KANK1, KCNT2, LAMA4, LSAMP, MACROD2, MAGI2, MAP3K8, MAPK10, MARCHF1, MAST4, MBP, MCTP2, MEIS2, MGAT4C, NAALADL2, NALF1, NAMPT, NEDD4L, NFKBIZ, NLGN1, NNMT, PARD3, PARD3B, PATJ, PBX1, PCBP3, PDGFC, PKHD1L1, PLCL1, PLEKHA5, PLXNA4, PRG4, PRKG1, PTPN13, PTPRQ, RBFOX1, RBMS1, ROR1, ROR2, RORA, RYR2, SAT1, SEMA3C, SLC39A8, SLC4A4, SLC7A2, SLIT2, SLIT3, SOX6, SULF1, SVEP1, THSD4, UBE2E2, WWC1, ZFPM2

Column: NIHMS1835045-supplement-Supp_table_44_7.xlsx-LMNA_control-Gene
Genes (164): A2M, ACACB, ACOT11, ACYP2, ADAMTS10, ADGRG6, ADGRG7, AHDC1, AKR1B1, ALCAM, ALOX15B, ANKRD1, ANTXR1, ARRDC2, ARRDC3, AUH, AXL, BRICD5, CCDC40, CCND3, CCNG2, CELF2, CERS6, CHKA, CHPT1, CLEC4E, CNRIP1, CPM, CSGALNACT1, CXCR4, DAPK1, DDIT4, DIP2C, DLG2, DOCK5, ELL2, ELMO1, FAM117B, FCGR2B, FKBP5, FMN1, FOS, GAB1, GALNT2, GARNL3, GCLC, GCNT1, GFOD1, GLIS3, GRAMD2B, GRB10, HBB, HCLS1, HECTD4, HERPUD1, HGF, HP1BP3, IGSF21, IL6ST, INPP5A, INSR, KAT6A, KCNMA1, KIF17, KLF9, LDLRAD4, LHFPL6, LMOD2, MAN1A1, MAN2A1, MARVELD1, MB, MIS18BP1, MITF, MS4A14, MS4A4E, MTURN, MYL2, MYO1E, NCK2, NCOA4, NHSL1, NPPB, NUDT16, OGFRL1, PALD1, PAPOLG, PDE3A, PDE3B, PDE4D, PDGFB, PDK4, PELI2, PER1, PHLPP1, PIAS2, PICALM, PIEZO1, PIK3IP1, PKP2, PLCB1, PLCL1, PLEKHA1, PLEKHA2, PMS1, PPARGC1A, PRKAG2, PRKCE, PRKCH, PSMA1, PSME4, PSTPIP2, RAB31, RANBP17, RBMS3, RBP7, RCAN1, RHOBTB3, RPS6KA2, RYR2, SEMA6D, SH3BP5, SHMT1, SLC15A2, SLC19A2, SLC1A3, SLC22A23, SLC40A1, SLC4A4, SMAP2, SMIM3, SORT1, SRGAP1, SRGAP2, SRGAP2B, TAF4B, TAFA2, TAMALIN, TBC1D15, TBXAS1, TFCP2L1, TFDP2, TNNI3, TRIM22, TSC22D3, TSHR, TXNIP, UBALD2, USP24, UST, VAPA, WASHC2A, XYLT1, YAF2, ZBTB16, ZC3H12D, ZCCHC14, ZDHHC14, ZFAND5, ZMIZ1, ZNF189, ZNF263, ZNF433, ZNF846

Column: NIHMS1835045-supplement-Supp_table_44_7.xlsx-PKP2_control-Gene
Genes (174): A2M, ADAMTS10, ADGRG6, AHDC1, ALOX15B, ANTXR1, ARHGAP42, ARL17B, ARRDC2, ARRDC3, AXL, BMP8A, C5, CCDC40, CCDC60, CCND3, CD163, CD99, CEBPD, CELF2, CEP126, CERS6, CHKA, CHPT1, CLEC4E, CNRIP1, CNTRL, COL19A1, CPM, CSGALNACT1, CXCR4, DAAM1, DAPK1, DDIT4, DIP2C, DLG2, DOCK5, DUSP1, EHBP1, ELL2, ELMO1, EVA1C, FAM111A, FAM117B, FGD2, FGL2, FKBP5, FMN1, FOS, FOXN3, GAB1, GADD45B, GAL3ST4, GALNT2, GARNL3, GCLC, GCNT1, GFOD1, GLIS3, GRAMD2B, HBB, HCLS1, HECTD4, HERPUD1, HLA-B, IFI44L, IGSF21, INSR, IRAK3, IRS2, KCNMA1, KIF17, KLF7, KLF9, KLHL24, LDLRAD4, LHFPL6, LONRF1, MAN1A1, MAN2A1, MDM2, MPPED2, MRC1, MXD4, NCOA3, NETO2, NFKBIA, NHLRC2, NHSL1, NOC3L, NOTCH2, NUDT16, OGFRL1, P2RY12, PALD1, PAPOLG, PDE3B, PDE4D, PDK4, PER1, PHLPP1, PIAS2, PICALM, PIEZO1, PKP2, PLCB1, PLXNA2, PPARGC1B, PRKAG2, PRKAR2B, PRKCE, PRKCH, PRUNE2, PSMA1, PSME4, PSTPIP2, PTEN, PTPRG, RAB31, RCAN1, RGS1, RGS2, RHOB, RHOBTB3, RNF144B, RPS6KA2, RTN4RL1, SDK1, SEMA6D, SGK1, SH3BP5, SH3TC1, SHMT1, SLC19A2, SLC1A3, SLC22A23, SLC35E3, SLC39A12, SMAP2, SMCHD1, SORT1, SPTLC2, SRGAP1, SRGAP2, SRGAP2B, SRGAP2C, SRGN, SUSD6, SYCP3, TAF4B, TBC1D15, TBC1D16, TBXAS1, TCF7L1, TM9SF3, TMCC3, TNFRSF21, TRIM22, TSC22D3, TSHR, TXNIP, USP24, WASHC2A, WNT5B, YAF2, ZBTB16, ZC3H12D, ZCCHC14, ZDHHC14, ZFAND5, ZFP36, ZMYND8, ZNF189, ZNF846

Column: NIHMS1835045-supplement-Supp_table_44_7.xlsx-PVneg_control-Gene
Genes (91): ADAMTS10, AKAP13, ALCAM, ALG13, AMFR, ARRDC2, ARRDC3, CCDC40, CCND3, CD163L1, CD84, CDKN2A, CELF2, CHKA, CHPT1, CLEC4E, CPM, CSGALNACT1, DAPK1, DHRS9, DOCK5, ELL2, FAM117B, FKBP5, GAB1, GAL3ST4, GALNT2, GFOD1, GLDN, GLIS3, HLA-DRB5, HP1BP3, IGSF21, IL6ST, INPP5A, INSR, KCNE1, KCNJ14, KLF7, KLF9, KLHL24, MAN1A1, MAN2A1, MS4A14, MYB, NBPF14, NBPF26, NEGR1, NHSL1, NOTCH2, PALD1, PDE3B, PDE4D, PDGFC, PDK4, PECAM1, PER1, PICALM, PIEZO1, PIK3IP1, PLCB1, PRKCH, PSME4, PSTPIP2, RASGEF1B, RGS1, RPS6KA2, SH3BP5, SH3TC1, SLC22A23, SLC26A3, SLC40A1, SMAP2, SNX10, SOD3, SORT1, SRGAP1, SRGAP2, SRGAP2B, TBC1D15, TBXAS1, TLR5, TPST1, TRIM22, TSC22D3, TXNIP, USP24, WWC3, ZBTB16, ZCCHC14, ZFAND5

Column: NIHMS1835045-supplement-Supp_table_44_7.xlsx-RBM20_control-Gene
Genes (81): A2M, ACSL1, ADAMTS10, ANXA1, ARRDC2, ARRDC3, ARRDC4, CCDC60, CCL4, CD163, CD81, CEBPD, CELF2, CHKA, CHPT1, CLEC4E, CPM, CSGALNACT1, DDIT4, DLG2, DUSP1, DXO, ELL2, ELMO1, FAM117B, FGL2, FKBP5, FOS, GAB1, GALNT2, GFOD1, HBA2, HBB, HERPUD1, HGSNAT, HLA-DRB5, HS3ST2, IL6ST, INSR, KCNE1, KCNMA1, KSR2, LHFPL6, MAN1A1, MITF, MPPED2, MS4A14, NCK2, NHSL1, OGFRL1, PDE3B, PDE7B, PDGFC, PDK4, PELI2, PHLPP1, PIEZO1, PRKCE, PRKCH, PSME4, PSTPIP2, RCAN1, RHOBTB3, RPS6KA2, SH3BP5, SLC1A3, SLC22A23, SMAP2, SORT1, SRGAP1, SRGAP2, SRGAP2B, SSBP2, ST6GALNAC3, TCF7L1, TSC22D3, TXNIP, UST, ZBTB16, ZDHHC14, ZNF846

Column: NIHMS1835045-supplement-Supp_table_44_7.xlsx-TTN_control-Gene
Genes (122): ACTC1, ADAMTS10, ADCY9, ADGRG6, AHDC1, ANTXR1, ARRDC2, ARRDC3, BACH2, CA8, CALCR, CCDC40, CCDC60, CCND3, CCNG2, CD163L1, CD99, CELF2, CHKA, CHPT1, CLEC4E, CNRIP1, CPM, CRISPLD2, CSGALNACT1, CSRP3, DAAM1, DES, DIP2C, DLG2, DLGAP2, DOCK5, ELL2, ELMO1, FAM117B, FKBP5, FMN1, GAB1, GALNT2, GARNL3, GCLC, GCNT1, GFOD1, GLIS3, GRB10, HBA2, HBB, HCLS1, HECTD4, IGF1R, IGSF21, IL6ST, IMMP2L, INSR, KCNMA1, KLF9, LDLRAD4, LONRF1, MAN1A1, MB, MS4A14, MYL2, NCK2, NHSL1, NOC3L, NPPB, NUDT16, OGFRL1, P2RY12, P2RY13, PALD1, PDE3B, PDE4D, PDGFC, PDK4, PELI2, PHLPP1, PIAS2, PICALM, PIEZO1, PIP5K1B, PPARGC1B, PRKCE, PRKCH, PRUNE2, PSMA1, PSME4, PSTPIP2, RCAN1, RHOBTB3, RPS6KA2, RTN4RL1, SESN1, SLC22A23, SLC40A1, SMAP2, SORT1, SRGAP1, SRGAP2, SRGAP2B, ST6GALNAC3, STAMBPL1, SYCP3, SYTL2, TAF4B, TBXAS1, TCAP, TMC7, TNNC1, TNNI3, TPM1, TRAPPC5, TSC22D3, UST, WASF2, WASHC2A, ZBTB16, ZCCHC14, ZDHHC14, ZMAT1, ZNF189, ZNF846

Column: NIHMS1835045-supplement-Supp_table_27_6.xlsx-control_LMNA-Gene
Genes (216): ABCC9, ACOT2, ACTB, ACTG1, ACTG2, ADAMTS12, ADAMTS4, ADAMTS9, ADAMTSL3, ADIRF, ADISSP, ADRM1, AGAP2, AGBL1, AGBL5, AGT, ANGPT2, ANK1, APOD, ATP1B3, ATP5MC1, ATP5ME, ATP6V1D, AXL, B2M, BICDL1, BMX, C1S, C7, CCL2, CD36, CD38, CD63, CFAP92, CFD, CKM, COL1A2, COL5A3, COL6A2, COL6A3, CORO1B, COX5A, COX7A1, COX7C, CREM, CRIP2, CRISPLD2, CST3, CTNS, CYC1, CYGB, DACH1, DAPK2, DCN, DDAH1, DENND2A, DHRS7, DLGAP3, DUOX2, ECM1, ELOVL2, ENOX1, ENPP1, FAR2, FBLN1, FGF12, FHL2, FLYWCH2, FSIP1, G0S2, GALNTL6, GAPDH, GPAT2, GPC3, GRIK1, GUK1, HIC1, HTRA3, IFIT3, IFITM3, IL18R1, ITGA3, ITPKB, ITPRID1, KCNJ8, KIFC3, KNG1, LAMA4, LAPTM4A, LDHA, LDLR, LMNA, LOXL2, LRP4, MGP, MGST1, MKRN3, MRPL32, MRPS14, MT-ATP6, MT-CO1, MT-CO2, MT-CYB, MT-ND1, MT-ND2, MT-ND4, MYH6, MYOF, NAV1, NCAM2, NDUFA1, NGF, NID2, NLGN1, NOP10, NOTCH3, NRG3, NT5C, NTM, NTN1, OAF, OMG, OTUB1, P2RX1, PACSIN3, PALM2AKAP2, PDE10A, PDE1C, PDE4B, PDE7B, PFN1, PGAP1, PGCKA1, PI15, PKIG, PLAC9, PLXDC1, PNRC1, PPP1R1C, PRDX1, PROCR, PRXL2C, PTGIR, PTP4A3, PTPRO, RAPGEFL1, RBFOX1, RIGI, RIMS1, RPL10, RPL11, RPL13A, RPL27A, RPL8, RPLP0, RPLP1, RPS14, RPS18, RPS2, RPS6, RPS8, RPSA, RYR3, S100A11, S100A4, S100A6, SEC61B, SEMA5A, SEMA6A, SEPTIN6, SEPTIN9, SERPINF1, SH2D3C, SH3GL2, SHISA6, SLC16A12, SLC25A4, SLC25A6, SLC2A9, SNCG, SNX31, SNX8, SOCS5, SPDYE1, SPDYE2, SPDYE5, SPRY1, ST3GAL5, STEAP4, SYNGAP1, TAC4, TCIM, TEX14, TFPI, TGFB1I1, TGFB3, THBS1, THBS4, TIMP1, TLE2, TMC7, TMSB10, TMSB4X, TNC, TNFRSF12A, TNFRSF1B, TPPP3, TSPAN15, TSSC4, TUBB6, TUFM, USP39, VDAC3, VSIR, WDR45, ZNF521

Column: NIHMS1835045-supplement-Supp_table_27_6.xlsx-control_PKP2-Gene
Genes (145): A4GALT, ABCC9, ABLIM1, ACTA1, ACTB, ACTG2, ADAMTS12, ADAMTS17, ADAMTS9, ADAMTSL3, ADGRE5, ADIRF, ANKRD13D, APOD, ARHGEF40, ARPC5, ATP5F1E, BAHCC1, BCAM, BCO2, BICDL1, BMX, CARHSP1, CAVIN1, CCL2, CD38, CD44, CD63, CDK18, CDON, CFD, COL13A1, COL1A2, COL5A3, COL6A1, COL6A2, COXFA4L2, CRMP1, CSF1R, CYC1, DACH1, DAG1, DENND2A, DLGAP3, DNTTIP2, DUOX2, DYNC2I1, EDNRA, EMCN, ETV4, F2R, FAM110B, FGF12, FHL2, G0S2, GATA4, GPAT2, HCFC1R1, HDAC9, HIC1, HOOK2, IFIT3, IFITM3, IGFBP5, IL18R1, IL33, INPP1, ITGA3, ITPKB, KNG1, LAMA4, LDHA, LDLR, LMNA, LRP1, LRP4, MAP3K8, MEF2C, MGP, MIDN, MRPL32, MRPS34, MT-ATP6, MT-CO1, MT-CO2, MT-CYB, MT-ND1, MT-ND2, MT-ND3, MT-ND4, MTCH1, MTUS2, MYBPC3, MYH6, MYL7, NAV1, NEBL, NGF, NLGN1, NOTCH3, NR2F2, PALM2AKAP2, PDGFB, PDIA5, PDZK1, PGCKA1, PI15, PLA2G2A, PLAC9, PLAT, PNRC1, PPP1R18, PPP1R3B, PROCR, PTMA, PTPRE, RAB26, RPL13A, RPLP0, RPLP1, SEMA5A, SEMA6A, SEPTIN6, SLC12A4, SLC16A12, SLC18A2, SMYD1, SNCG, SOCS3, SORBS3, STAMBPL1, STEAP4, SYDE2, TEAD4, TECRL, TGFB1I1, TGFBI, TIMM8B, TIMP1, TNNT2, TTC7A, TUBA1B, TUBB, VSIR, ZNF521

Column: NIHMS1835045-supplement-Supp_table_27_6.xlsx-control_PVneg-Gene
Genes (60): ABLIM1, ACTC1, ADIRF, ANKRD2, ATP1B1, CCL2, CD38, CD63, CDH2, CHCHD10, CHRM2, CRYAB, CYC1, EIF4A1, EPOR, FGF12, FHL2, G0S2, GAPDH, GPAT2, HSPB7, MFGE8, MLIP, MT-ATP6, MT-CO1, MT-CYB, MT-ND2, MT-ND4, MYBPC3, MYH6, MYH7, MYL3, MYL7, NEBL, NLGN1, PDK1, PMVK, PTP4A3, RPL13A, RPL35, RPLP0, RPLP1, RPLP2, RPS2, RPS8, SGCD, SLC2A4, SMYD1, SNCG, SPHKAP, ST3GAL5, TECRL, TMEM70, TMSB4X, TNFRSF12A, TNNT2, TPM2, TPRG1, TRDN, TTN

Column: NIHMS1835045-supplement-Supp_table_27_6.xlsx-control_RBM20-Gene
Genes (84): A4GALT, ABCC9, ABLIM1, ACTG2, ADAMTS12, ADAMTSL3, ADH1B, ANKRD2, APOD, ARHGAP15, ARL4A, ASAH1, CCL2, CD36, CD38, CDH13, CFD, COL1A2, COL5A3, COX7C, CYGB, DAB1, DAG1, DENND2A, FAR2, FGF12, FHL2, G0S2, GGT5, GUCY1A2, IGFBP5, KCNJ8, KNG1, LGALS1, LRP4, MMP24, MT-ATP6, MT-CO1, MT-CO2, MT-CYB, MT-ND1, MT-ND2, MT-ND3, MT-ND4, MYBPC3, MYOF, NCAM2, NGF, NLGN1, NRG3, NUTF2, OAF, PALM2AKAP2, PARP8, PDE1C, PDGFB, PDZD2, PLAC9, PNRC1, PPP1R3C, PROCR, RALGPS2, RIGI, RPLP0, RPLP1, RPS8, S100A4, SEMA5A, SGCD, SHISA6, SLC16A12, SNCG, SORBS3, STAC, STEAP4, TIMP1, TNFRSF12A, TNNT2, TPRG1, TSPAN15, TUBA1B, UBASH3B, UPB1, VSIR

Column: NIHMS1835045-supplement-Supp_table_27_6.xlsx-control_TTN-Gene
Genes (121): ABCC9, ACTB, ACTG1, ACTG2, ADAMTS12, ADAMTS4, ADAMTS9, ADH1B, ADIRF, AGT, ANK1, APOD, APOE, ASAH1, ATP1B1, BGN, BICDL1, BLOC1S4, BMX, C1S, CAVIN3, CD38, CD63, CFD, CNTN6, COL1A2, COL4A1, COL5A3, COL6A2, COL6A3, COL8A1, COXFA4L2, CRIP2, DHRS7, DOCK10, ENO1, EPOR, FABP5, FHL2, FLNB, FN1, GGT5, GLIS3, GPAT2, IFITM2, IFITM3, IGFBP5, IL18R1, KCNJ6, KCNJ8, KNG1, LAMA4, LMNA, MAP3K8, MGP, MICALL2, MKRN3, MRGPRF, MUS81, MYH6, MYOF, NALF1, NCAM2, NGF, NLGN1, NOCT, NT5C, NUTF2, PALM2AKAP2, PDE10A, PDE7B, PEX16, PGCKA1, PI15, PLA2G2A, PNRC1, PPIB, PPP1R14A, PROCR, PRUNE2, PSAP, PTMA, PTP4A3, RACK1, RASL11B, RBFOX1, RPL10, RPL13A, RPL15, RPL18, RPL3, RPLP0, RPLP1, RPLP2, RPS14, RPS18, RPS2, RPS27, S100A11, S100A6, SELENOM, SLC16A12, SLC2A4, SMYD1, SNAI2, SNCG, SNTG2, SRPX, STEAP4, SYNM, TAGLN, TFPI, TIMP1, TMSB10, TNC, TNFRSF12A, TNFRSF19, TPPP3, TUBA1B, TUBA4A, VSIR

Column: NIHMS1835045-supplement-Supp_table_45_1.xlsx-control_LMNA-Gene
Caption: monocytes (MO), conventional dendritic (cDC1 and cDC2) and proliferating myeloids (Figs. 4A, S23-27, Tables S37-**45**)
Genes (32): ANKRD13D, CCR1, CDCP1, CR1, CTSA, CTSB, CTSL, DAB2, EXT1, F13A1, FAM20A, FCGBP, FTL, GALNT14, HS3ST2, LMTK1, LRP1, MARCO, NEURL2, NRP1, NRP2, PLTP, PMP22, PRKCA, RHOU, S100A8, SASH1, SLC26A11, SLC2A5, TPRG1, VCAN, VOPP1

Column: NIHMS1835045-supplement-Supp_table_45_1.xlsx-control_PKP2-Gene
Caption: monocytes (MO), conventional dendritic (cDC1 and cDC2) and proliferating myeloids (Figs. 4A, S23-27, Tables S37-**45**)
Genes (37): BATF, CD44, CLEC7A, CR1, CTSL, DAB2, DYSF, EPAS1, FAM107B, FAM20A, FPR1, HMOX1, JAK3, KIFC3, LMTK1, LRP1, MARCO, NEURL2, NLRP12, NRP1, PIM1, PLAU, PLEKHM1, PRICKLE1, PRKCA, S100A9, SASH1, SH2D4B, SLC16A10, SLC38A12, TBC1D2, TGFBI, THBS1, TLE3, TNC, TPRG1, VCAN

Column: NIHMS1835045-supplement-Supp_table_45_1.xlsx-control_RBM20-Gene
Caption: monocytes (MO), conventional dendritic (cDC1 and cDC2) and proliferating myeloids (Figs. 4A, S23-27, Tables S37-**45**)
Genes (10): CLEC7A, COL3A1, CR1, FCGBP, MARCO, NRP1, PLEKHM1, SASH1, SH2D4B, TPRG1

Column: NIHMS1835045-supplement-Supp_table_45_1.xlsx-control_TTN-Gene
Caption: monocytes (MO), conventional dendritic (cDC1 and cDC2) and proliferating myeloids (Figs. 4A, S23-27, Tables S37-**45**)
Genes (34): ANKRD13D, BCL3, CD44, CHST15, CLEC7A, CR1, CTSB, CTSL, EIF4G3, EXT1, FAM20A, FCGBP, GALNT14, HIF1A, HIVEP3, HS3ST2, KIFC3, LGMN, LRP1, MARCO, NAMPT, PRKCA, PTPRE, S100A9, SASH1, TBC1D2, TGFBI, THBS1, TMC8, TMEM106A, TNC, TPRG1, VCAN, ZEB2

Column: NIHMS1835045-supplement-Supp_table_52_15.xlsx-PKP2_control-Gene
Genes (6): A2M, C1orf56, CCND3, CD69, TSC22D3, TXNIP

Column: NIHMS1835045-supplement-Supp_table_44_21.xlsx-LMNA_control-Gene
Genes (178): ACACB, ACOT11, ADAMTS10, ADCY9, ADGRA3, ADGRG7, AHDC1, AHSA1, AKR1B1, ALCAM, ALOX15B, ANKRD1, ANKRD11, APH1B, ARRDC2, AUH, AXL, C5, CA8, CCDC40, CCND3, CD247, CD99, CELF2, CHKA, CHPT1, CLEC4E, CNRIP1, COX19, CRISPLD2, CSGALNACT1, CTDSPL, DAAM1, DLG2, DOCK5, EGFR, EIF4E3, ELL2, ELMO1, EVA1C, FAH, FAM111A, FAM174B, FAM185A, FAM241A, FILIP1, FOSB, FOXN3, FOXO1, FRAT1, GAB1, GALNT2, GARNL3, GCLC, GFOD1, GLCCI1, GLIS3, GNB5, GOLGB1, GPAT4, GRAMD2B, GRB10, GREB1, HBB, HECTD4, HERPUD1, HGSNAT, HP1BP3, HTRA1, IER5, IGF1R, IMMP2L, INPP5A, INSR, IRF2BP2, ITPK1, JADE2, KIAA0513, KLF9, LMOD2, MAP3K6, MB, MITF, MOB2, MS4A14, MTURN, MXD4, NCOA3, NEXN, NHSL1, NPHP4, NPPB, NUDT16, OGFRL1, P2RY12, P2RY13, P2RY8, PAPOLG, PCDH9, PDE3B, PDGFB, PDK4, PDLIM3, PELI2, PER1, PHLPP1, PIEZO1, PKP2, PMS1, PRIMPOL, PRKCH, PSMA1, PSME4, PSTPIP2, PTK2B, RAB11FIP3, RAB31, RANBP17, RBMS3, RIN3, RTN4RL1, SARAF, SEC14L1, SFXN5, SH2D4A, SH3BP5, SHMT1, SIRT5, SLC15A2, SLC19A2, SLCO3A1, SLITRK4, SMARCA2, SMIM3, SMYD4, SNCAIP, SNRNP70, SNX10, SOCS2, SORBS1, SORT1, SPAG9, SPATS2L, SRGAP1, SRGAP2, SRRM2, ST6GALNAC3, STK24, STX3, SUPT3H, SUSD6, SYCP3, SYNE3, TAF4B, TAMALIN, TBC1D15, TFCP2L1, TIMP3, TMEM255B, TRAF5, TRIM7, TSC22D3, TSHR, TXNIP, UPF1, URGCP, UST, VCAM1, WASHC2A, XG, YAF2, ZBTB16, ZDHHC14, ZFAND5, ZMAT1, ZNF189, ZNF667, ZNF846

Column: NIHMS1835045-supplement-Supp_table_44_21.xlsx-PKP2_control-Gene
Genes (270): A2M, ACACB, ACOT11, ACYP2, ADAM17, ADAMTS10, ADGRA3, ADGRG6, ADM, AHDC1, AHNAK, AKAP13, AKR1B1, ALCAM, ALOX15B, ANAPC16, AP2A2, APBB2, APH1B, ARHGEF10L, ARID1B, ARL17B, ARRDC2, ASB9, ASCC1, ATP2B4, AXL, AZIN1, C12orf57, C5, CACNB4, CALCRL, CARD11, CCDC40, CCL4L2, CCND3, CD163, CD99, CDC42EP3, CEBPD, CELF2, CENPE, CEP126, CERCAM, CERS6, CHKA, CHPT1, CLEC4E, CNRIP1, COL4A4, COL9A2, CPD, CPM, CRISPLD2, CRTC1, CRTC2, CSGALNACT1, CTDSPL, CTTNBP2, CXCR4, CYP4B1, DAAM1, DAAM2, DCK, DDIT4, DERA, DGKH, DLGAP2, DOCK5, DUSP1, EBI3, EHD3, EIF4E3, ELL2, ELMO1, EVA1C, EZR, FAH, FAM111A, FAM117B, FAM153A, FAM174B, FAR2, FGD2, FGL2, FKBP5, FMN1, FOS, FOXN3, FOXO1, FRAT1, GAB1, GADD45B, GALNT2, GARNL3, GCLC, GFOD1, GLCCI1, GLIS3, GLUL, GNB5, GPAT4, GPR12, GRAMD2B, GRB10, GREB1, HBA2, HBB, HCLS1, HECTD4, HERPUD1, HNRNPL, HNRNPUL1, HS3ST3B1, HTRA1, HYAL1, HYAL2, IER5, IFNGR1, IGSF21, INPP5A, INSR, IQCJ-SCHIP1, IQSEC3, IRF2BP2, ISG20, ITPK1, JUN, KCTD3, KIAA0513, KLF12, KLF2, KLF9, LDLRAD4, LHFPL6, LMO1, LMOD2, MACROD2, MAN1A1, MAP3K6, MARVELD1, MPPED2, MT2A, MXD4, NCOA3, NFKBIA, NHSL1, NUDT16, OGFRL1, P2RY12, PALD1, PAPLN, PAPOLG, PDE3B, PDE4D, PDE7B, PDGFB, PDK4, PER1, PES1, PIAS2, PICALM, PIEZO1, PKP2, PLCE1, PLEKHG1, PLS1, PLXNA2, PMS1, PPARGC1B, PPFIBP2, PRELID2, PRIMPOL, PRKAR2B, PRKCH, PSMA1, PSME4, PSTPIP2, PTEN, PTK2B, PTPN13, PTPRG, PTPRT, RAB31, RANBP17, RCAN1, RGS1, RHOB, RHOBTB3, RNF115, ROCK1, RTN4RL1, RUMY4, SARAF, SFXN5, SGCD, SH2D4A, SH3BP5, SH3TC1, SHMT1, SIAH2, SIRT5, SLC15A2, SLC19A2, SLC1A3, SLC6A6, SLCO3A1, SLITRK4, SMAP2, SMCHD1, SMYD4, SNCAIP, SNX10, SOCS1, SOCS2, SORT1, SPATA9, SPATS2L, SPTLC2, SRGAP1, SRGAP2, SRGAP2B, SRGAP2C, SRSF12, ST6GALNAC3, STARD9, STXBP6, SUSD6, SYCP3, SYNE3, TAF4B, TAMALIN, TBC1D16, TBXAS1, TCF7L1, TFCP2L1, THRB, TIMP3, TLE1, TMEM255B, TMT1A, TMTC1, TNS2, TPM1, TRA2B, TRAF5, TRIM7, TSC22D3, TSHR, TXNIP, URGCP, USP24, UST, VAPA, WASHC2A, WDR36, WDR81, XYLT1, YAF2, ZBTB16, ZC3H12D, ZC3H3, ZDHHC14, ZFAND5, ZFP36L2, ZMYND8, ZNF189, ZNF703, ZNF706, ZNF846

Column: NIHMS1835045-supplement-Supp_table_44_21.xlsx-PVneg_control-Gene
Genes (123): ADAMTS10, AHNAK, ALCAM, ALDH1A1, AP2A2, ARHGAP12, ARHGAP17, ARHGAP8, ARRDC2, ARRDC3, CA8, CCND3, CCNL2, CD163L1, CELF2, CHKA, CLEC4E, CNOT6L, CNRIP1, COL8A1, CPM, CSGALNACT1, CTDSPL, DAPK1, DHRS9, DIP2B, ELMO1, FAM111A, FAM174B, FCGR2B, FKBP5, FOSB, FOXO1, FRAT1, FRRS1, GAB1, GABPB2, GALNT18, GALNT2, GARNL3, GLCCI1, GLDN, GLIS3, GRB10, HBP1, HCRT, IGF1R, IMMP2L, INSR, IRF2BP2, ITPK1, KLF9, MAF, MAN1A1, MITF, MS4A14, NEGR1, NEMP1, NHSL1, NLRP1, NLRP3, NOTCH2, NOX4, NPPB, OGFRL1, P2RX7, P2RY12, PDE3B, PDE4D, PDE7B, PDGFB, PDGFC, PDK4, PECAM1, PELI2, PER1, PHLPP1, PICALM, PIK3IP1, POSTN, PPFIBP2, PRELID2, PRIMPOL, PRKCH, PSME4, PTPN13, RANBP17, RERE, SARAF, SGMS1, SH3BP5, SHMT1, SLC18B1, SLC19A2, SLITRK4, SMAP2, SMARCA2, SNCAIP, SORT1, SRGAP1, SRGAP2, SRRM2, TAGLN, TBC1D15, TBXAS1, TFCP2L1, TIMP3, TRIM22, TSC22D3, TTN, TXNIP, USP24, WASHC2A, XAF1, XG, YPEL3, ZBTB16, ZC3H12D, ZCCHC14, ZFAND5, ZFR2, ZNF189, ZNF846

Column: NIHMS1835045-supplement-Supp_table_44_21.xlsx-RBM20_control-Gene
Genes (38): ACACB, ADAMTS10, ALCAM, ANXA1, CCL3, CCND3, CEBPD, CLEC4E, DDIT4, EIF4E3, ELL2, ELMO1, FGL2, FOS, FOSB, GAB1, GALNT2, GFOD1, GLUL, HBA1, HBA2, HBB, INPP5A, INSR, KLF2, NHSL1, PDE3B, PDK4, PER1, PKP4, PSMA1, RALGPS2, SLC19A2, SORT1, SRGAP1, TSC22D3, TXNIP, ZFAND5

Column: NIHMS1835045-supplement-Supp_table_44_21.xlsx-TTN_control-Gene
Genes (244): ACACB, ACTC1, ACYP2, ADAM17, ADAMTS10, ADCY9, ADGRG6, ADORA1, AGAP1, ALCAM, ALDH1L2, ANTXR1, APH1B, ARHGEF10L, ARID1B, ARL17B, ARRDC2, ARRDC3, ATF6, ATP2B4, C5, CA8, CACNB4, CALCB, CALCR, CCDC146, CCDC40, CCND3, CCNH, CCNY, CD99, CEBPD, CELF2, CHKA, CHPT1, CLEC4E, CMSS1, CNRIP1, COL14A1, COX19, CPM, CRISPLD2, CRTC1, CSGALNACT1, CTDSPL, CTTNBP2, CYTH3, DAAM1, DAPK1, DDIT4, DEPTOR, DES, DGKH, DHRSX, DICER1, DLGAP2, DOCK5, DTNA, DTX2, EAF2, EFCAB13, ELL2, ELMO1, ENSA, ERI3, EVA1C, FAH, FAM153A, FAM174B, FAM241A, FCGR2B, FGD2, FKBP5, FMN1, FOXN3, FOXO1, FRAT1, GAB1, GALNT2, GARNL3, GCLC, GFOD1, GLCCI1, GLIS3, GNB5, GPAT4, GPCPD1, GPR132, GRB10, GREB1, HCLS1, HECTD4, HERPUD1, HGSNAT, HTRA1, IGF1R, IGSF21, IKZF2, IL6ST, IMMP2L, ING5, INSR, INTS10, IQCJ-SCHIP1, ITPK1, JAK1, KATNAL1, KATNAL2, KLF7, KLF9, LDLRAD4, LMO1, LONRF1, MAN1A1, MAP3K6, MB, MITF, MKLN1, MLLT6, MS4A14, MS4A4A, MXD4, MYL2, NCK2, NCKIPSD, NCOA3, NHSL1, NIPSNAP3B, NLRP1, NPPA, NPPB, NPR2, NREP, NSL1, NUDT16, OGFRL1, P2RY12, P2RY13, P2RY8, PALD1, PAPOLG, PCBP3, PDE3B, PDE4D, PDE7B, PDGFB, PDGFC, PDK4, PECAM1, PELI2, PER1, PHLPP1, PIAS2, PICALM, PIEZO1, PIK3IP1, PLCE1, PLEKHA1, PMS1, PPARGC1B, PRELID2, PRIMPOL, PRKCE, PSMA1, PSME4, PSTPIP2, RAB11FIP3, RANBP17, RCSD1, RERE, RIN3, RNF6, RTN4RL1, SCAF8, SESN1, SFXN5, SGMS1, SH2D4A, SH3BP5, SHMT1, SIRT5, SKI, SLC19A2, SLC1A3, SLC2A13, SLCO3A1, SLITRK4, SMAP2, SMARCA2, SMIM3, SMYD4, SORT1, SPATS2L, SREBF2, SRGAP1, SRGAP2, SRGAP2B, SRSF12, ST6GALNAC3, STARD9, STX3, SUPT3H, SUSD6, SYCP3, SYNDIG1, SYNE3, TBC1D15, TBXAS1, TCAP, TDRD10, TFCP2L1, THOC3, THRB, TIMP3, TLR2, TMC7, TMEM255B, TPK1, TPM1, TRA2B, TRIM7, TSC22D2, TSC22D3, TSGA10, TSHR, TXNIP, USP13, USP24, UST, WASHC2A, WLS, YAF2, ZBED8, ZBTB16, ZC3H12D, ZCCHC14, ZDHHC14, ZFAND5, ZMAT1, ZMIZ1, ZMYND11, ZNF189, ZNF706, ZNF846

Column: NIHMS1835045-supplement-Supp_table_20_2.xlsx-LMNA_control-Gene
Genes (390): ABCC9, ABI3BP, ABLIM1, ADGRA3, ADGRG7, ADRA1B, AFF1, AFF3, AGMO, AHNAK, AKAP11, AKT3, AMOTL1, ANKRD36C, APBB2, ARGLU1, ARHGAP10, ARHGAP18, ARHGAP21, ARHGAP26, ARHGEF26, ARHGEF7, ARID1B, ARL15, ASAP1, ASAP2, ASCC3, ATG10, ATG2B, ATOSA, ATP10A, ATP10D, ATP9A, BABAM2, BACH2, BCKDHB, BLTP1, BMP2K, BMP4, BOC, BRI3BP, BTBD8, C2CD5, CAB39, CACHD1, CADPS2, CARMIL1, CARNMT1, CCDC171, CCDC68, CCDC7, CCND3, CCNG2, CD81, CDC14A, CDK14, CENPE, CEP120, CEP43, CERS6, CFH, CHST7, CLASP1, CLMN, CNKSR2, CNOT6L, COBLL1, COL21A1, COL4A1, COL4A3, COL4A4, COL8A1, COLEC12, COLGALT2, COMP, CP, CRACD, CRIM1, CRPPA, CSNK1G3, CTDSPL, CWC27, CYP19A1, CYSLTR1, DCBLD2, DDX17, DDX42, DDX60L, DENND1A, DGKH, DIP2C, DMTF1, DOCK11, DOCK9, DPYD, DST, DYNC2LI1, EEF2K, EFR3A, EGFR, EIF4E3, ELAPOR2, ENOX2, EPC2, EPHA3, ERRFI1, ESYT2, EVL, EXT1, F2RL2, FAM117B, FAM13A, FARP1, FAT4, FBXO38, FCHO2, FGD4, FGF14, FGFR1OP2, FHIT, FIGN, FMNL2, FMOD, FMR1, FNIP2, FOXN3, FOXO3, FOXP1, FRYL, FRZB, FSTL1, GAB1, GAREM1, GATA6, GLI3, GLIS1, GLIS3, GLS, GLYATL2, GNAS, GOLIM4, GPALPP1, GPCPD1, GPR39, GRB10, GULP1, HACE1, HBA2, HBB, HBP1, HECA, HEG1, HLF, HMGCLL1, HYCC2, ICA1L, IGF1R, IL16, INPP4A, INPP5A, IPO11, IRAK3, IRS2, ITGA1, ITGB5, ITGB8, IVNS1ABP, JAM3, JMY, KALRN, KCNMA1, KCNT2, KCTD3, KDM1A, KDM3A, KDSR, KIAA0586, KIDINS220, KIF13A, KIF13B, KIF5C, KITLG, KLF12, KLF2, KLF7, KLF8, KLHL29, LAMB1, LCA5, LDLRAD4, LGR5, LIN7A, LONRF2, LOX, LRRC17, LRRFIP1, LTBP3, MAGI2, MALRD1, MAP1B, MAP1LC3B2, MAP2, MAP3K4, MAP4K3, MASP1, MBTD1, MDFIC, MED13L, MED14, MEF2A, MEGF6, MEOX2, METTL25, MICU3, MITF, MLLT3, MON2, MTM1, MTURN, MTUS1, MXI1, MXRA7, MYO1D, MYO9A, NAALADL2, NAP1L1, NBEA, NCKAP1, NCKAP5, NCOA2, NEDD4, NEK11, NEO1, NHS, NHSL1, NOX4, NPAS3, NPIPB5, NRXN3, NTM, OGFRL1, OGT, OMD, PAM, PAPLN, PAPPA, PAPSS1, PARD3B, PCMTD2, PCOLCE2, PCSK6, PDS5A, PDZRN4, PEAK1, PER1, PI16, PIK3C3, PIK3CA, PIP4K2A, PIWIL4, PLAGL1, PLCG2, PLEKHA1, PLEKHA2, PLEKHH2, PLSCR4, PLXDC2, PLXNA2, PNPLA7, POLA1, POSTN, PPP1CB, PPP2R2A, PRELID2, PREP, PREX2, PRICKLE2, PRKCE, PRKX, PRR16, PRRC2C, PTGR3, PTPN13, PXDNL, QSER1, QTMAN, RAB3GAP1, RAB40B, RAB8B, RAPGEF2, RASA2, RBMS1, RBPMS, REPS1, RGS11, RHOBTB3, RMND5A, RNF115, RNF217, ROR1, SAMD9L, SCP2, SEPTIN11, SESN1, SESN3, SETDB2, SFRP4, SGIP1, SH3RF3, SHROOM3, SLAIN2, SLC22A15, SLC39A10, SLITRK4, SMAD2, SMAD9, SMCHD1, SMYD3, SNCAIP, SORBS1, SORT1, SPATA18, SPINK13, SPOPL, SPRED2, SPTBN1, SSPN, SSX2IP, STIM1, STK17B, STK38, STK39, STS, STT3B, STXBP5, SUCO, SULF1, SUPT3H, SUSD4, SVIP, SYNE1, SYNPO2, TAF5L, TAPT1, TARBP1, TBCK, TCP11L2, TFDP2, TGFB2, THBS4, THSD4, TIPARP, TM7SF3, TMEM131L, TMEM132C, TMEM144, TRIM22, TRIO, TTC12, UACA, UBALD2, UBE2E2, UBR5, USP53, UST, UTRN, WASF2, WDFY3, WDR19, WDR36, WEE1, YTHDC1, ZBTB16, ZC3H13, ZDHHC21, ZFAND5, ZMAT1, ZNF280D, ZNF304, ZNF385D, ZNF438, ZNF516, ZNF532, ZNF704, ZNF727, ZNF736, ZNF793, ZNF84, ZNF844, ZSWIM6
